Paper: PMC3290723
Gene lists read by software from the paper's tables and supplementary files (Rummagene). Names were converted to human gene symbols, whatever the organism studied; row order is not kept.

Column: v1.xml-Table_1-Cytokine
Genes (10): CCL2, CCL5, IL10, IL13, IL17A, IL2, IL22, IL4, IL5, IL6
